Gene lists read by software from the paper's tables and supplementary files (Rummagene). Names were converted to human gene symbols, whatever the organism studied; row order is not kept.

Genes (89): TRAF2 ICAM1 EGR1 IKBKG FOS TRADD TNFRSF1A TNFRSF10A B2M IRF1 CCL5 NFKB1 IL1B NFKBIA BCL3 FASLG CASP8 LTBR RAF1 STAT1 AKT1 LTA MALT1 CD83 IRAK1 MAP3K1 ELK1 MYD88 CD40 CXCL3 AGT TIMP1 CASP1 TICAM1 TRAF3 CFLAR NFKBIE TLR4 BIRC2 FADD RPLP0 CSF1 TLR2 TNFRSF10B NOD1 IKBKB CSF3 IL10 TLR9 BIRC3 GAPDH TNF STX11 BCL2L1 CXCL2 IFNA1 HPRT1 CHUK CXCL8 RELB TNFSF10 RHOA TBK1 NFKB2 CCL20 TLR3 RELA ACTB HMOX1 TNFAIP2 EGFR REL JUN TIFA TRAF6 TLR6 TNFAIP3 IRAK2 BCL2A1 CSF2 PSIP1 IL1A RIPK1 CCL2 IL1R1 ATF1 TLR1 IFNG CARD11
Column: pone.0361988.s003.xlsx-RT2_assay_CT_values-Unnamed_1

Genes (78): ICAM1 PSIP1 IRF1 NFKB1 FOS CXCL8 MAP3K1 IRAK2 TNF IRAK1 TRAF6 IL1B IKBKB TLR1 TNFAIP2 ELK1 NFKB2 TBK1 CSF1 CXCL2 AKT1 BIRC3 CHUK LTBR ATF1 LTA RELB CD40 NFKBIA IL1R1 CSF3 TNFRSF10B RELA CCL20 CSF2 TRADD EGFR CD83 FADD RHOA TNFAIP3 IKBKG TRAF3 CASP8 JUN BCL2A1 CFLAR TNFSF10 TIFA NFKBIE MALT1 TLR4 NOD1 IFNA1 TNFRSF1A TRAF2 IL1A MYD88 HMOX1 RAF1 CXCL3 EGR1 STX11 STAT1 TLR6 TLR3 CCL2 CASP1 TICAM1 CCL5 TIMP1 BCL2L1 TNFRSF10A BCL3 BIRC2 RIPK1 REL TLR2
Column: pone.0361988.s004.xlsx-RT2_assay_RQ_values-S4_Table

Paper: PMC13759055
